Paper: PMC10586003
Source: Rummagene, which extracts columns of genes from supplementary tables. Genes are given as human symbols even where the study used another organism, and not in the table's order.

Column: sj-docx-8-tam-10.1177_17588359231205853.docx-0-Cell_cycle
Caption: sj-docx-8-tam-10.1177_17588359231205853 – Supplemental material for PD-L1 expression-related PI3K pathway correlates with immunotherapy efficacy in gastric cancer  Click here for additional data file
Genes (13): CCND1 CCND2 CCND3 CCNE1 CDK4 CDK6 CDKN1A CDKN1B CDKN2A CDKN2B CDKN2C E2F3 RB1

Column: sj-docx-8-tam-10.1177_17588359231205853.docx-0-Notch
Caption: sj-docx-8-tam-10.1177_17588359231205853 – Supplemental material for PD-L1 expression-related PI3K pathway correlates with immunotherapy efficacy in gastric cancer  Click here for additional data file
Genes (7): FBXW7 NCOR1 NOTCH1 NOTCH2 NOTCH3 NOTCH4 SPEN

Column: sj-docx-8-tam-10.1177_17588359231205853.docx-0-PI3K
Caption: sj-docx-8-tam-10.1177_17588359231205853 – Supplemental material for PD-L1 expression-related PI3K pathway correlates with immunotherapy efficacy in gastric cancer  Click here for additional data file
Genes (17): AKT1 AKT2 AKT3 INPP4B MTOR PIK3CA PIK3CB PIK3R1 PIK3R2 PIK3R3 PPP2R1A PTEN RICTOR RPTOR STK11 TSC1 TSC2

Column: sj-docx-8-tam-10.1177_17588359231205853.docx-0-TGFβ
Caption: sj-docx-8-tam-10.1177_17588359231205853 – Supplemental material for PD-L1 expression-related PI3K pathway correlates with immunotherapy efficacy in gastric cancer  Click here for additional data file
Genes (5): SMAD2 SMAD3 SMAD4 TGFBR1 TGFBR2

Column: sj-docx-8-tam-10.1177_17588359231205853.docx-0-RTK_RAS
Caption: sj-docx-8-tam-10.1177_17588359231205853 – Supplemental material for PD-L1 expression-related PI3K pathway correlates with immunotherapy efficacy in gastric cancer  Click here for additional data file
Genes (37): ABL1 ALK ARAF BRAF CBL EGFR ERBB2 ERBB3 ERBB4 ERRFI1 FGFR1 FGFR2 FGFR3 FGFR4 FLT3 HRAS IGF1R JAK2 KIT KRAS MAP2K1 MAP2K2 MAPK1 MET NF1 NRAS NTRK1 NTRK2 NTRK3 PDGFRA PTPN11 RAC1 RAF1 RASA1 RET RIT1 ROS1

Column: sj-docx-8-tam-10.1177_17588359231205853.docx-0-Wnt
Caption: sj-docx-8-tam-10.1177_17588359231205853 – Supplemental material for PD-L1 expression-related PI3K pathway correlates with immunotherapy efficacy in gastric cancer  Click here for additional data file
Genes (7): AMER1 APC AXIN1 AXIN2 CTNNB1 GSK3B RNF43

Column: sj-docx-8-tam-10.1177_17588359231205853.docx-0-DDR
Caption: sj-docx-8-tam-10.1177_17588359231205853 – Supplemental material for PD-L1 expression-related PI3K pathway correlates with immunotherapy efficacy in gastric cancer  Click here for additional data file
Genes (34): ATM ATR BARD1 BLM BRCA1 BRCA2 BRIP1 CHEK1 CHEK2 ERCC1 ERCC2 ERCC4 ERCC5 FANCA FANCC FANCD2 MDC1 MLH1 MLH3 MRE11 MSH2 MSH3 MSH6 NBN PALB2 PARP1 PMS1 PMS2 POLE RAD50 RAD51 RAD52 XPC XRCC2

Column: sj-docx-8-tam-10.1177_17588359231205853.docx-0-SWI_SNF
Caption: sj-docx-8-tam-10.1177_17588359231205853 – Supplemental material for PD-L1 expression-related PI3K pathway correlates with immunotherapy efficacy in gastric cancer  Click here for additional data file
Genes (6): ARID1A ARID1B ARID2 PBRM1 SMARCA4 SMARCB1

Column: sj-docx-8-tam-10.1177_17588359231205853.docx-0-HMT
Caption: sj-docx-8-tam-10.1177_17588359231205853 – Supplemental material for PD-L1 expression-related PI3K pathway correlates with immunotherapy efficacy in gastric cancer  Click here for additional data file
Genes (9): DOT1L EED EZH2 KMT2A KMT2C KMT2D NSD1 SETD2 SUZ12

Column: sj-docx-8-tam-10.1177_17588359231205853.docx-0-KDM
Caption: sj-docx-8-tam-10.1177_17588359231205853 – Supplemental material for PD-L1 expression-related PI3K pathway correlates with immunotherapy efficacy in gastric cancer  Click here for additional data file
Genes (5): ARID5B KDM5A KDM5C KDM6A UTY

Column: sj-docx-9-tam-10.1177_17588359231205853.docx-0-Gene
Caption: sj-docx-9-tam-10.1177_17588359231205853 – Supplemental material for PD-L1 expression-related PI3K pathway correlates with immunotherapy efficacy in gastric cancer  Click here for additional data file
Genes (40): ABL1 ARID1A ARID2 ARID5B AXIN2 BCOR BRD4 CDH1 CTCF DNMT1 DNMT3A FGF3 FGFR4 FLCN FLT1 KMT2A KMT2C KMT2D MAP2K4 MLH1 MSH3 MSH6 NF1 NF2 NSD2 NUP93 PDCD1 PIK3C2G PIK3CA PIK3CB PIK3R2 POLD1 PREX2 PTEN PTPRD PTPRS RAD21 RNF43 SMARCB1 SMO
